Paper: PMC7089942
Gene lists read by software from the paper's tables and supplementary files (Rummagene). Names were converted to human gene symbols, whatever the organism studied; row order is not kept.

Column: fimmu-11-00189.nxml--Primer
Caption: expressed as fold increase over the control value. The primer sequences are shown in **Table 1**  Primer sequencesRPS15GAPDHPPIAIL-1βIL-6IL-10TNF-αIRAK3nNOSCHAT
Genes (8): CHAT, IRAK3, IL10, IL6, GAPDH, PPIA, RPS15, NOS1
